Paper: PMC11518988
Gene lists read by software from the paper's tables and supplementary files (Rummagene). Names were converted to human gene symbols, whatever the organism studied; row order is not kept.

Column: 41375_2024_2381_MOESM2_ESM.xlsx-Table_S5_Antibodies_IHC_IF_peds-Target_antigen
Genes (7): CD34, CD4, CD8A, FOXP3, FUT4, KIT, LAG3
